Paper: PMC3730329
Source: Rummagene, which extracts columns of genes from supplementary tables. Genes are given as human symbols even where the study used another organism, and not in the table's order.

Column: cancers-05-00372.nxml--Gene
Caption: a control gene, signal transducing adaptor molecule 2 (STAM2), using primer sequences according to **Table 7**  Primer sequences used in this studySTAM2PRKCεRASGRP3GNB2MYH9
Genes (16): EZR, CAV1, CCN3, IGF2, IGF1, CDH11, CXCR4, COL18A1, CDH2, CCN1, BIRC5, CD44, FAS, DPF2, EGFR, IGF1R

Column: cancers-05-00372.nxml--Gene_1
Caption: a control gene, signal transducing adaptor molecule 2 (STAM2), using primer sequences according to **Table 7**  Primer sequences used in this studySTAM2PRKCεRASGRP3GNB2MYH9
Genes (15): PDGFRA, VEGFC, KIT, VEGFA, PLAUR, SERPINF1, WIF1, LRP5, IVD, RECK, SPARC, MMP2, TIMP1, VEGFB, S100A6

Column: cancers-05-00372.nxml--Gene_2
Caption: a control gene, signal transducing adaptor molecule 2 (STAM2), using primer sequences according to **Table 7**  Primer sequences used in this studySTAM2PRKCεRASGRP3GNB2MYH9
Genes (13): FADD, DYRK1B, HIF1A, MAML1, PDGFA, VCP, IL12B, MMP9, CXCR3, INS, IL12A, MMP14, EGF

Column: cancers-05-00372.nxml--Query
Caption: a control gene, signal transducing adaptor molecule 2 (STAM2), using primer sequences according to **Table 7**  Primer sequences used in this studySTAM2PRKCεRASGRP3GNB2MYH9
Genes (14): IGF2, KIT, EGFR, EZR, CD44, IGF1R, YY1, SPARC, MMP2, CAV1, BIRC5, CDH2, S100A6, CCN1

Column: cancers-05-00372.nxml--Node
Caption: a control gene, signal transducing adaptor molecule 2 (STAM2), using primer sequences according to **Table 7**  Primer sequences used in this studySTAM2PRKCεRASGRP3GNB2MYH9
Genes (9): MMP2, SPARC, ACTN1, YY1, KIT, S100A6, ATP2A2, CAMK2B, BIRC5

Column: cancers-05-00372.nxml--Query_1
Caption: a control gene, signal transducing adaptor molecule 2 (STAM2), using primer sequences according to **Table 7**  Primer sequences used in this studySTAM2PRKCεRASGRP3GNB2MYH9
Genes (16): VEGFA, COL18A1, FAS, SERPINF1, WIF1, PLAUR, IVD, VEGFB, IGF1, CXCR4, PDGFRA, BIRC5, YY1, LRP5, MMP2, TIMP1

Column: cancers-05-00372.nxml--Node_1
Caption: a control gene, signal transducing adaptor molecule 2 (STAM2), using primer sequences according to **Table 7**  Primer sequences used in this studySTAM2PRKCεRASGRP3GNB2MYH9
Genes (14): MCCC1, HDAC9, LRP1, PRKCD, SPARC, PAFAH1B1, CSNK2A1, FZD1, CTSL, JAK1, FZD8, ITGB2, RASA1, BTK
